Paper: PMC6152832
Gene lists read by software from the paper's tables and supplementary files (Rummagene). Names were converted to human gene symbols, whatever the organism studied; row order is not kept.

Column: v1.xml-Table_3-Genes
Genes (23): BPY2, CD44, DAZ4, FGFR1, GPI, HEXA, HMGB2, IL10RB, KLK3, MYB, NLGN4Y, OLFM1, PCDH11Y, RBMY1E, RPS4Y1, SF1, SFN, SMAD3, TMSB4Y, TSPY1, UBE3A, VCY1B, ZFY

Column: v1.xml-Table_4-Genes
Genes (8): AMELY, DDX3Y, EIF1AY, FAS, RB1, SRY, USP9Y, UTY
